Paper: PMC12808845
Source: Rummagene, which extracts columns of genes from supplementary tables. Genes are given as human symbols even where the study used another organism, and not in the table's order.

Column: mmc1.docx-0-Table_S1_Information_of_RT-qPCR_primers
Genes (7): ALDOA, TNF, COL1A1, IL6, USP13, PTGS2, COL3A1
